Gene lists read by software from the paper's tables and supplementary files (Rummagene). Names were converted to human gene symbols, whatever the organism studied; row order is not kept.

Genes (103): ACTA1, ADPRHL1, AK1, ALPK3, APOBEC2, ARX, ASIP, ATP1A2, ATP2A1, BTLA, CACNA1S, CACNG1, CASQ2, CAV3, CCL1, CDH15, CKM, CKMT2, CLDN9, CMYA5, CORO6, CRYAB, CSRP3, CUTA, DES, EEF1A2, ESS2, FHL1, FHL3, FLNC, FZD10, HHATL, HSPB1, HSPB2, HSPB7, IGLL1, IGSF3, JCHAIN, KITLG, KLHL41, LDB3, LMOD2, MB, MED23, MPZ, MUSTN1, MYBPC1, MYBPC2, MYBPH, MYH7B, MYL1, MYL10, MYL2, MYL3, MYLK2, MYOD1, MYOM1, MYOM2, MYOT, MYOZ1, MYOZ2, MZB1, NEB, NEXN, NRAP, PDK2, PFKM, PGM1, PITX2, PITX3, POLD2, PRR33, PVALB, RTN4RL2, RYR1, SLC25A4, SLC45A2, SLN, SMPX, SMTNL1, SMYD1, SNTA1, SRL, SRPK3, SYNPO2L, SYPL2, TCAP, TMOD4, TNNC1, TNNC2, TNNI1, TNNI2, TNNT1, TNNT3, TPM1, TPM2, TRIM54, TRIM63, UCP3, WNT11, WNT7B, WNT9A, WNT9B
Column: pone.0210850.s004.docx-0-Symbol
Caption: and white-striped feathers and white feathers occur. All of the DEGs are illustrated in **S3 Table**  DEGs between the dorsal feather follicles and ventral feather follicles of the neck.(DOCX)  Click here for additional data file

Genes (7): FZD10, KITLG, MED23, PVALB, WNT11, WNT7B, WNT9A
Column: pone.0210850.s002.docx-0-Gene
Caption: program was used. Information regarding the primers of these genes can be found in **S1 Table**  Information regarding the specific primers used for the qRT-PCR.(DOCX)  Click here for additional data file

Paper: PMC6834273
